Gene lists read by software from the paper's tables and supplementary files (Rummagene). Names were converted to human gene symbols, whatever the organism studied; row order is not kept.

Genes (6): ADAR, ADARB2, METTL14, METTL3, VIRMA, WTAP
Column: fphar-15-1485007.nxml-TABLE_1-Unnamed_0

Genes (5): CYP1A2, CYP2A6, CYP2B6, CYP2C9, CYP3A4
Column: Table3.docx-0-gene

Paper: PMC11755041
